Source: Rummagene, which extracts columns of genes from supplementary tables. Genes are given as human symbols even where the study used another organism, and not in the table's order.

Genes (165): LGI2, FGF14, IGSF3, MYH13, COL3A1, NECTIN3, STON2, CCDC148, CXCL3, SYBU, SDC2, NWD1, HOXA5, KRT86, FILIP1, SEPTIN3, LIMCH1, KHDRBS3, QPRT, OR51B5, CFAP69, ZNF608, AGTRAP, PRICKLE1, TRAF1, TGFBI, ATP1A3, KCNB1, MATN2, ITK, C3, SIM1, TNIP3, CDH11, LGR4, ZNF709, RIMS1, MOB3B, ABCC2, MYH2, SOHLH2, SHROOM3, SYTL2, COLGALT2, ST6GAL1, ADAP1, HOXA1, CXCL2, CLMN, RND3, ZMAT1, ZNF429, ST3GAL5, PAIP2B, P2RY1, CFAP299, WNT5A, HIVEP3, BTNL8, ADAMTS2, CXCL1, MAP3K8, VSTM1, OAS1, C14orf132, GBP1, SPOCK1, HS3ST3B1, ENDOD1, LPXN, ISM1, PALM, FHAD1, GPC4, PID1, PAPPA, IFI44L, ZDHHC15, XIRP2, BST2, AKNA, LYN, COL12A1, SEMA3E, ATP13A4, EVA1A, CRABP2, FAM167A, PLD1, KLHL4, DOCK11, LRFN5, PLAAT4, RFX8, NBDY, NTN4, CDH12, TLE2, SCIMP, SERPINF1, STEAP2, KLHL13, PRX, PDCD1LG2, IKZF2, C11orf71, GNG11, IL1RAPL1, RIPK4, RGS4, TRPC4, CES1, CD274, TP73, GBP4, TMOD1, NIPAL2, OAS2, HOXA3, ERC2, CRACD, HOXA13, CD33, RSAD2, SFRP1, LSP1, CALB2, MACROD2, GSPT2, ELL2, EPSTI1, SLC12A7, ADGRL4, HBE1, ARHGAP26, ELMOD1, CD163L1, CLDN1, ACSS3, FYN, MEGF6, ELMO1, EPHA4, IL32, ADTRP, HOXA4, TNS3, COXFA4L3, LURAP1L, LARGE1, CHRNA7, DNER, KLF9, ITGBL1, DCDC2, PPARG, PRRG4, ZNF704, PPP4R4, TRIM22, CSMD2, THSD7A, PDE7B, DPF3, CXCL8
Column: jitc-14-10-s003.xlsx-Sheet1-Supplementary_Table_S3_The_differential_genes_detected_by_RNA-seq; jitc-14-10-s003.xlsx-Sheet1-Unnamed_1

Genes (66): IGF2BP2, SRP68, HNRNPA1, U2AF1, HNRNPH1, NOL12, SRSF3, RBM45, AGO1, LARP4B, PRPF8, PCBP4, ESRP1, SRSF4, ZNF346, CELF1, PABPN1, SRSF7, ELAVL2, IGF2BP3, NOVA1, TRA2A, HNRNPF, SRSF10, SF3A3, NSUN2, SFPQ, YTHDC2, YTHDC1, FASTKD2, YTHDF2, YBX1, CBX7, NPM1, LARP4, WTAP, FXR2, RBM4, DDX55, CNBP, ZFP36, MSI2, PCBP2, YTHDF3, HNRNPU, ACIN1, MBNL1, PCBP1, ADAR, PTBP1, MBNL2, SRSF5, FMR1, SUGP2, SAFB2, LIN28A, DAZ3, RBM6, METTL14, RBM15, FXR1, HNRNPH2, SRSF9, SRSF6, LIN28B, DDX59
Column: jitc-14-10-s004.xlsx-Sheet1-Supplementary_Table_S4_RNA-binding_proteins_predicted_by_catRAPID_omics_and_RBPsuite_as_well_as_m6A_readers_from_RM2Target

Genes (216): RTCB, EIF3H, NSUN2, CHTOP, EIF3G, UPF1, YTHDC2, HNRNPK, FUS, SRSF1, ZRANB2, NONO, RBM27, SFPQ, GNL3, DDX24, GRSF1, HNRNPU, HNRNPC, PHF6, RBM5, PPIL4, FASTKD4, WRN, RBPMS, PUM1, AKAP8L, YTHDF3, AARS1, SF3B1, ZNF800, EFTUD2, SLBP, SRSF9, EIF3A, TIAL1, DDX52, FTO, METTL14, NOLC1, AATF, BCCIP, CPSF4, DDX51, ATXN2, QKI, METAP2, DIS3L2, FMR1, NIPBL, CPSF6, NOL12, CPEB4, ZNF622, TAF15, DKC1, PCBP2, KHDRBS1, GEMIN5, ELAVL1, DDX3X, EIF4A3, YTHDF2, SAFB2, TARBP2, AGO2, CPSF1, EWSR1, HNRNPUL1, LARP7, TIA1, SND1, CNBP, CPSF7, PTBP1, AKAP1, KHSRP, IMP3, BCLAF1, DHX30, SDAD1, TNRC6A, YTHDF1, YBX3, EZH2, ZC3H11A, HNRNPA1, HNRNPM, RBM22, PCBP1, SSB, DDX42, RBM15B, STAU2, ALKBH5, DDX55, PUS1, APOBEC3C, MBNL2, SAFB, SRSF3, STAU1, EIF3D, RPS3, YWHAG, UTP3, TRA2A, ZC3H8, IGF2BP3, HLTF, U2AF2, DICER1, ILF3, WDR33, XRCC6, FAM120A, ZC3H7B, AUH, RBM47, PRKRA, GRWD1, HNRNPD, RBM10, SRRM4, NCBP3, FASTKD2, NCBP2, MOV10, RBFOX1, PRPF4, RBFOX2, FUBP3, HNRNPL, TNRC6B, FBL, CSTF2, CPSF2, CAPRIN1, EXOSC5, RPS11, PPIG, NUDT21, FIP1L1, NIP7, ALYREF, DDX59, ALKBH1, PABPC4, IGF2BP2, XPO5, EIF4G2, DDX6, SUPV3L1, FXR1, CPSF3, NOP56, FXR2, WDR3, HNRNPF, PABPN1, HNRNPH1, U2AF1, MKRN1, GTF2F1, TARDBP, UCHL5, DROSHA, FKBP4, NXF1, HNRNPA2B1, YTHDC1, SUGP2, SRSF7, UTP18, WTAP, DGCR8, SF3A3, METTL3, EIF3B, ABCF1, CELF2, GPKOW, LARP4, SBDS, CDC40, WDR43, SMNDC1, NOP58, LIN28B, IGF2BP1, SUB1, RBM15, SF3B4, POLR2G, TNRC6C, MTPAP, RPS5, SLTM, NKRF, LSM11, XRN2, SRSF10, PRPF8, LIN28A, CSTF2T, DDX21, G3BP1, SERBP1, BUD13, AQR, NPM1, MATR3, AGGF1, PUM2, RO60, NUDT16L1
Column: jitc-14-10-s004.xlsx-Sheet1-Unnamed_1

Genes (8): IGF2BP3, HNRNPA2B1, ELAVL1, YTHDC1, YTHDF2, IGF2BP1, YTHDF3, RBMX
Column: jitc-14-10-s004.xlsx-Sheet1-Unnamed_2

Paper: PMC13723913
